Paper: PMC12590132
Source: Rummagene, which extracts columns of genes from supplementary tables. Genes are given as human symbols even where the study used another organism, and not in the table's order.

Column: main.nxml-Table_2-BottleNeck
Genes (9): UBB RRM2 KIF11 RPL8 CDK1 RHOB FANCI BRCA1 PKLR

Column: main.nxml-Table_2-Closeness
Genes (10): RPL27A RPS16 RPL5 RPL23 RPL11 RPS6 RPS15A CDK1 KIF11 RPL8

Column: main.nxml-Table_2-Degree
Genes (10): RPL27A RPS16 RPL7A RPL11 RPS6 CDK1 RPL30 RPL23 RPL8 RPS15A

Column: main.nxml-Table_2-MNC
Genes (10): RPL30 RPS15A CDK1 RPL23 RPL11 RPS16 RPL7A RPL27A RPL5 RPL8
